Source: Rummagene, which extracts columns of genes from supplementary tables. Genes are given as human symbols even where the study used another organism, and not in the table's order.

Genes (29): GBP1, CXCL1, IFI16, KIF14, MMRN1, F8, MRPS10, PRPS2, RAD51D, KLRG1, ENTPD1, PRRT2, NLRP12, BDNF, CMKLR1, FUT3, CCL1, SUOX, TLR1, ADCY5, AGXT, AMPD3, HSPB6, CD2, IFI35, ALDH1A3, NANP, SLAMF7, AQP9
Column: v1.xml-TABLE_I-Gene

Paper: PMC3292872
